Paper: PMC5332878
Source: Rummagene, which extracts columns of genes from supplementary tables. Genes are given as human symbols even where the study used another organism, and not in the table's order.

Column: ijbsv13p0245.nxml--Gene
Caption: Japan were used for Real-time PCR 22. The primer sequences are shown in Table **1**  Oligonucleotide primers used for real-time PCREZH2NOTCH1NOTCH2NOTCH3NOTCH4CCND1CCNE1CCNE2CTNNB1DVL2HES1CD133SOX2GAPDH
Genes (14): CCND1, CCNE1, CCNE2, CTNNB1, DVL2, EZH2, GAPDH, HES1, NOTCH1, NOTCH2, NOTCH3, NOTCH4, PROM1, SOX2
